Paper: PMC8899599
Source: Rummagene, which extracts columns of genes from supplementary tables. Genes are given as human symbols even where the study used another organism, and not in the table's order.

Column: mmc2.xlsx-TNFR1_related_pathways_allgenes-Table_S1_Genes_involved_in_TNFR1_related_pathways_and_their_m6A_levels_in_ESCC
Caption: elevated m6A modification in tumor tissues versus adjacent normal tissues (Figures 1F−1H and S1D; **Table S1**)  Table S1. Genes involved in TNFR1-related pathways and their m6A levels in ESCC
Genes (134): ARRB1, ATF4, BAG4, BCL10, BCL2, BCL2L1, BIRC2, CARD10, CARD11, CASP10, CASP7, CCL19, CCL21, CD14, CD40, CDC42, CEBPB, CFLAR, CRK, CRKL, CSF1, CXCL3, DAB2IP, DAXX, DDIT3, DUSP1, DUSP16, DUSP3, DUSP4, DUSP5, DUSP6, DUSP7, ECSIT, EFNA1, EGFR, ELK4, EPHA2, ERBB2, ERC1, FADD, FGFR3, FLNA, FLNB, FLNC, FOS, GADD45A, GADD45G, GNA12, HRAS, HSPA1A, HSPA1B, HSPA2, HSPA6, ICAM1, IGF1R, IL1R1, INSR, IRAK1, JAG1, JUN, JUNB, JUND, KITLG, LTB, LTBR, LYN, MAP2K1, MAP2K3, MAP2K4, MAP3K1, MAP3K11, MAP3K3, MAP3K4, MAP3K5, MAPK13, MAPK3, MAPKAPK2, MAX, MECOM, MKNK2, MLKL, MMP14, MYC, MYD88, NF1, NFATC3, NGFR, NOD2, NR4A1, NTF4, PAK2, PDGFA, PDGFB, PDGFRA, PDGFRB, PGAM5, PIK3R1, PIK3R2, PLA2G4F, PLAU, PPM1A, PPM1B, PPP3CB, PTPN7, RAF1, RASA1, RELA, RELB, RIPK1, RPS6KA4, SOCS3, SRF, SYK, TAB1, TAB2, TAOK1, TAOK2, TGFB1, TGFB3, TGFBR1, TGFBR2, TICAM1, TLR4, TNFAIP3, TNFRSF13C, TNFRSF1A, TNFRSF1B, TRADD, TRAF1, TRAF2, TRIM25, VEGFA, VEGFB, XIAP

Column: mmc2.xlsx-TNFR1_related_pathways_allgenes-Unnamed_2
Caption: elevated m6A modification in tumor tissues versus adjacent normal tissues (Figures 1F−1H and S1D; **Table S1**)  Table S1. Genes involved in TNFR1-related pathways and their m6A levels in ESCC
Genes (131): ARRB1, ATF4, BAG4, BCL10, BCL2, BCL2L1, BIRC2, BIRC3, CARD10, CARD11, CASP10, CASP7, CCL19, CCL21, CD14, CD40, CDC42, CEBPB, CFLAR, CRK, CRKL, CSF1, CXCL3, DAB2IP, DDIT3, DUSP1, DUSP16, DUSP3, DUSP4, DUSP5, DUSP6, DUSP7, ECSIT, EFNA1, EGFR, ELK4, EPHA2, ERBB2, ERC1, FADD, FGFR3, FLNA, FLNB, FLNC, FOS, GADD45A, GADD45G, GNA12, HRAS, HSPA1A, HSPA2, HSPA6, ICAM1, IGF1R, IL1R1, INSR, IRAK1, JAG1, JUN, JUNB, JUND, KITLG, LTBR, LYN, MAP2K1, MAP2K3, MAP2K4, MAP3K1, MAP3K11, MAP3K3, MAP3K4, MAP3K5, MAPK13, MAPK3, MAPKAPK2, MAX, MECOM, MKNK2, MLKL, MMP14, MYC, MYD88, NF1, NFATC3, NGFR, NOD2, NR4A1, NTF4, PAK2, PDGFA, PDGFB, PDGFRA, PDGFRB, PGAM5, PIK3R1, PIK3R2, PLA2G4F, PLAU, PPM1A, PPM1B, PPP3CB, PTPN7, RAF1, RASA1, RELA, RELB, RIPK1, RPS6KA4, SOCS3, SRF, SYK, TAB1, TAOK1, TAOK2, TGFB1, TGFB3, TGFBR1, TGFBR2, TICAM1, TLR4, TNFAIP3, TNFRSF13C, TNFRSF1A, TNFRSF1B, TRADD, TRAF1, TRAF2, TRIM25, VEGFA, VEGFB, XIAP

Column: mmc3.xlsx-Sheet1-Unnamed_1
Caption: Of 281 paired samples, 8 were used for m6A-seq (collected from 2015 to 2017; **Table S5**)  Table S5. Characteristics of ESCC patients for m6A-seq in this study
Genes (113): ABCF1, ABCF2, ACACA, ALDOA, ANXA2, AP2A1, ASCC3, ASPH, ATXN2, CAPZB, CCT6A, CKAP5, DDX1, DDX17, DDX3X, DDX5, DDX6, DDX60, DHX30, DHX9, DSG2, DSG3, EBNA1BP2, EEF1A1, EEF1G, EEF2, EIF3A, EIF3B, EIF3C, EIF3D, EIF3E, EIF3L, FLNB, FXR2, G3BP1, GTPBP4, HELZ, HNRNPK, HNRNPL, HNRNPM, HNRNPU, HSPA9, HSPB1, IFIT1, IFIT2, IFIT3, ILF3, KTN1, LAMB3, LAMC2, LARP1, LIMA1, LMNA, LMO7, MARK2, MATR3, MCCC1, MCCC2, MOV10, MTDH, MTREX, MYH9, MYO1B, MYO1C, MYO1D, MYO5B, NAT10, NONO, NPM1, NSUN2, NUFIP2, OASL, PA2G4, PABPC1, PARP1, PCCA, PCCB, PGAM5, PHF6, PKP2, PKP3, PLEC, POP1, PPP1R13L, PRKDC, PTBP1, RACK1, RBM14, RBMX, RFC1, RFC2, RFC3, RGS11, RPN1, RRBP1, RTCB, SEPTIN9, SFPQ, SKIC2, SKIC3, SND1, STAU1, SVIL, TBL2, TMOD3, TOP1, TOP2A, TRMT1L, UPF1, XRCC5, XRCC6, XRN1, XRN2
